Gene lists read by software from the paper's tables and supplementary files (Rummagene). Names were converted to human gene symbols, whatever the organism studied; row order is not kept.

Genes (10): BDNF CD44 HSPA4 IDE MDM2 MOV10 MRPS10 POLR1A PTEN TNRC6C
Column: 41598_2025_11473_MOESM1_ESM.xlsx-mirTarbase2022-Target

Paper: PMC12255736
